Gene lists read by software from the paper's tables and supplementary files (Rummagene). Names were converted to human gene symbols, whatever the organism studied; row order is not kept.

Genes (41): ACIN1, ACVR1C, ATP2A2, ATP2B2, AURKAIP1, BAX, CCDC86, CCND2, CDH13, CDK19, DPYD, ENTPD5, FOXO1, GBX2, HSP90AA1, KRAS, LINGO1, MAFB, MAFG, MAPK8, MED1, MEF2A, MFN1, MTDH, NDUFAB1, PALLD, PIK3CD, PIK3R2, PPP3CB, PRKAA2, PRLR, PTK2B, RAD23B, RSF1, SOX2, SP1, TRPM7, TTLL1, TUFM, ZMYND11, ZNF148
Column: 12864_2016_Article_2412.nxml--Gene_symbol
Caption: genes in the TBI-C GIH were associated with the cell cycle (Tables 8 and **9**)  Cell cycle genes in the TBI-C gene interaction hierarchy by tierATRXBrd4CAMK2N1CDH13ENTPD5THOC2TPR

Genes (9): CCND1, CD44, CSNK2A1, EGFR, GSK3B, SMARCA4, SOX2, SP1, STAT3
Column: 12864_2016_Article_2412.nxml--Primary
Caption: genes in the TBI-C GIH were associated with the cell cycle (Tables 8 and **9**)  Cell cycle genes in the TBI-C gene interaction hierarchy by tierATRXBrd4CAMK2N1CDH13ENTPD5THOC2TPR

Genes (10): BAX, CCND2, FOXO1, HSPB1, KRAS, MAPK8, NFIX, PTK2B, SPP1, TOP2A
Column: 12864_2016_Article_2412.nxml--Secondary
Caption: genes in the TBI-C GIH were associated with the cell cycle (Tables 8 and **9**)  Cell cycle genes in the TBI-C gene interaction hierarchy by tierATRXBrd4CAMK2N1CDH13ENTPD5THOC2TPR

Genes (11): ACIN1, BTG2, CDK11A, CDK19, CDT1, CEBPD, CYP1B1, DEK, GADD45G, KLF6, MAFB
Column: 12864_2016_Article_2412.nxml--Peripheral
Caption: genes in the TBI-C GIH were associated with the cell cycle (Tables 8 and **9**)  Cell cycle genes in the TBI-C gene interaction hierarchy by tierATRXBrd4CAMK2N1CDH13ENTPD5THOC2TPR

Genes (10): KMT5A, MTDH, PA2G4, PMEPA1, PRKAA2, PTPRF, RSF1, SRPK2, TBL1XR1, TIMP1
Column: 12864_2016_Article_2412.nxml--Unnamed_3
Caption: genes in the TBI-C GIH were associated with the cell cycle (Tables 8 and **9**)  Cell cycle genes in the TBI-C gene interaction hierarchy by tierATRXBrd4CAMK2N1CDH13ENTPD5THOC2TPR

Genes (6): ATRX, CAMK2N1, CDH13, ENTPD5, THOC2, TPR
Column: 12864_2016_Article_2412.nxml--Orphan
Caption: genes in the TBI-C GIH were associated with the cell cycle (Tables 8 and **9**)  Cell cycle genes in the TBI-C gene interaction hierarchy by tierATRXBrd4CAMK2N1CDH13ENTPD5THOC2TPR

Paper: PMC4765060
